Gene lists read by software from the paper's tables and supplementary files (Rummagene). Names were converted to human gene symbols, whatever the organism studied; row order is not kept.

Genes (20): ITGB5 GPX3 ITGA5 ITGAV BCL2L13 BAX ITGB1 NOX4 ITGB3 ITGA3 HPRT1 VEGFA CASP3 SOD2 HMBS IL18 CASP7 CASP9 IL6 POLG
Column: v1.xml-Table_2-Symbol

Paper: PMC9377643
